Paper: PMC6514276
Gene lists read by software from the paper's tables and supplementary files (Rummagene). Names were converted to human gene symbols, whatever the organism studied; row order is not kept.

Column: main.nxml--Unnamed_0
Caption: this screen including areas under the curve (AUC) and P values are shown in **Table 2**  Results from Initial Cytokine Multiplex ScreenIL8IP10MCP1VEGFCCL22TRAILR2IL2RaCXCL5IL1RIHGFCD40LCCL11IL1RIIFGF2GCSFGMCSFFractalkineGroaIL10IL1aTNFa
Genes (13): CXCL5, CD40LG, IL10, CCL2, CCL22, TNFRSF10B, CCL11, HGF, CSF2, CXCL8, FGF2, VEGFA, CSF3
